Paper: PMC13598936
Gene lists read by software from the paper's tables and supplementary files (Rummagene). Names were converted to human gene symbols, whatever the organism studied; row order is not kept.

Column: v1.xml-TABLE_6-Target
Genes (25): AKT1, AR, BCL2, EGFR, ESR1, HMOX1, HSP90AA1, ICAM1, JAK1, JAK2, KDR, MAPK14, MAPK3, MDM2, MMP2, MMP9, MPO, NR3C1, PARP1, PGR, PPARA, PTGS2, PTPRC, TLR9, VCAM1

Column: v1.xml-TABLE_6-Target_1
Genes (25): CCR2, CCR5, CTSB, CTSS, CYP17A1, CYP19A1, CYP1A2, CYP2C19, DRD2, ESR2, FGFR1, HDAC1, HDAC6, HMGCR, IDO1, MAOA, MCL1, MMP1, NLRP3, NOS2, OPRM1, PTGS1, PTPN11, SELE, SMARCA4
